Paper: PMC6716882
Source: Rummagene, which extracts columns of genes from supplementary tables. Genes are given as human symbols even where the study used another organism, and not in the table's order.

Column: 13287_2019_1375_MOESM1_ESM.docx-0-Gene
Caption: For real-time PCR, hBMSCs were seeded in 6-well plates at a density of **1**  PCR reactions used specific primers of the genes. The table provides the information of PCR reactions used specific primers of mRNAs detected in our research, including Runt Related Transcription Factor 2 (RUNX2), Osteocalcin (BGLAP), β-catenin (CTNNB1), Bone Morphogenetic Protein 2 (BMP2) were detected. In Strategy two, the mRNAs of osteogenic genes, including RUNX2, Distal-less Homeobox 5 (DLX5), Osteopontin (SPP1), Collagen type I (COL1), BGLAP and BMP2, and Wnt/β-catenin target genes, including CTNNB1, Transcription Factor 7 (TCF7), Lymphoid Enhancer Binding Factor 1 (LEF1), MYC (C-MYC), cyclin D (CCND1) and c-JUN (JUN). (DOCX 15 kb)
Genes (11): CCND1, GAPDH, RUNX2, DLX5, BGLAP, BMP2, TCF7, LEF1, JUN, SPP1, CTNNB1
